Gene lists read by software from the paper's tables and supplementary files (Rummagene). Names were converted to human gene symbols, whatever the organism studied; row order is not kept.

Genes (5): CAV1, ICAM1, VCAM1, SELE, NPPB
Column: JCMM-25-1838.nxml--Gene_symbol
Caption: have important functional roles in the HUVEC biology. (Tables 1, 2, 3, 4, 5, **6**)  ICDBMSCs modulate the expression of genes mediating endothelial cell (EC) permeability and leucocyte infiltration of ECNPPBIL1βVCAM1ICAM1CAV1SELE

Paper: PMC7882938
